Paper: PMC8173714
Source: Rummagene, which extracts columns of genes from supplementary tables. Genes are given as human symbols even where the study used another organism, and not in the table's order.

Column: NIHMS1678410-supplement-Supplementary_Table_2.xls-OfficialIPEXsig-Supplementary_Table_2_-_IPEX_signature_genes_with_their_average_IPEX_HD_fold_change_in_Tregs_and_Tconvs
Caption: cells. Widespread differences were observed (Fig. 2d), reproducibly in the two cohorts (Fig. S5a, **Supplementary Table 2**)
Genes (622): TRMT1L, ATG4C, CWF19L1, TBCE, NUCKS1, RIGI, OSTF1, PTPRE, DCP1A, CIRSR, NAA25, SLC38A10, TLN1, MPRIP, N4BP1, CSNK1D, USP30, CZIB, CEP95, PRMT1, CHCHD3, SAE1, PROSER1, OGG1, CHD2, PSMC5, ULK1, CHD8, BRK1, PHC3, BMAL1, COX4I1, FCRL3, SLC25A3, TBCA, ARFRP1, ILF3, DNAJB14, RUVBL2, ZNF3, ZMYM2, PACSIN2, RICTOR, BLTP1, NUP153, LSM14A, CTBS, STK25, OGDH, CARD16, ARPC1B, ATF4, RBBP6, RPRD1B, MAVS, FGD3, HSPA9, FBXO7, PSMD11, CLDN15, CD52, DECR1, TFB1M, TBC1D10C, WDR48, TPP2, SON, BBX, RANBP2, FBXO21, BTN3A3, NEK4, GYS1, KCNAB2, NCOR2, ECHS1, RNF4, YPEL2, TET1, MRPL24, THEM4, MACF1, UNC13D, MEA1, DCUN1D1, PRRC2B, SDCBP, CD320, ENTPD4, ISYNA1, RNF11, TRPV2, RNASEH2A, SPRYD3, DPAGT1, NUP210, POLD2, TTC21B, APOBEC3F, MFSD11, SNAI3, MEAF6, OAS2, CDC42SE2, CFAP97, DERL2, PI16, SRSF11, ITGAL, HIKESHI, UBXN4, RALB, YARS1, NUP214, BTN3A2, RHBDD2, PSMB9, FYRD1, SLC66A3, MTCH1, GSDMD, SSH2, PRPSAP1, ALAD, NHSL2, GLIPR2, GPCPD1, SMIM14, PPP1CA, SYTL1, PSMA1, APMAP, GDE1, CSNK1A1, PSENEN, ITPRIP, CD200, TCF12, ANTXR2, TMSB4X, KYAT1, PLEKHA2, MED11, ASXL2, GGA1, DIABLO, PTGER2, PIK3C2A, IDS, RB1CC1, EIF2B3, BCS1L, MED23, SMCR8, VRK3, NOL4L, TACC1, GALK2, MVB12A, HSPA14, SKIL, PSMC2, ZCCHC7, PIKFYVE, SCAF8, NIPAL3, NBEAL1, TSPAN3, TMEM254, MAPK8, SSR1, AP1G1, SFPQ, LRRC14, RPUSD3, FERMT3, BCAP31, DAZAP2, AAAS, HABP4, CHD7, KDM2A, SLC43A1, SHQ1, BANF1, SARAF, ST6GAL1, ZEB1, TALDO1, COPB1, TOPORS, LRRC8B, SYAP1, YME1L1, PIGK, CD300A, FGFR1, ASB13, ZNF326, RAC2, SETD1B, BRWD1, STX10, SCML1, PCIF1, ADAR, UQCC2, STK17A, NLRP1, SLC50A1, PRF1, MRPL48, HP1BP3, CASP1, MYL12A, PDE6D, DDX6, GOLGB1, PRP4K, KPNA6, SUPT5H, ANXA1, YTHDC1, NFKB2, MDC1, UNC45A, SF3B1, ZNF568, ZNF292, TADA3, CDC25B, FBLN5, NOSIP, SUPT6H, YAF2, RNF167, IL6R, MACO1, BICRAL, THAP7, YTHDC2, SPIN1, ZNF654, POLD4, SMARCAL1, MKS1, POLR2E, IST1, SPATA13, GLCE, RINL, PCGF5, HYCC2, HIP1R, PUDP, CFDP1, MED13, WDR46, RIOK3, PIEZO1, ANXA6, KDM5C, KCTD7, BOD1L1, ANAPC4, ABCA7, ACAT1, CIB1, FBXO3, HMG20B, ICAM2, ZNF692, BPGM, WAC, THUMPD2, RER1, ACSL5, HERC4, DRC2, ZNF687, ARMC8, PMVK, NKTR, UBE2L6, TRAF3, POLR2L, HSD17B4, CORO1A, C11orf58, NECAP1, CHAMP1, RIPK1, NTHL1, TIMM10B, ATG9B, LAIR1, SNW1, RWDD1, XRCC1, ARL2, CNOT9, DGLUCY, SRSF10, CHD6, KLHL5, PDIA4, AGO2, USP3, WHAMM, RIPK3, AKR7A2, KRCC1, ZDHHC16, ARID5A, DCTN6, YY1AP1, UCP2, INTS7, PHF3, MRPL47, PYCARD, USP16, CRELD1, C19orf25, DHPS, ACYP1, LMAN2, PLCB2, MTMR14, CD6, CNOT6L, TP53BP2, COA1, TMEM63A, PSMB10, SLFN12L, SAMHD1, ATP2B4, CCDC167, IL2RG, S1PR1, CD27, FAM13A, LDAH, DENND6A, ANXA7, MFSD1, CIRBP, ZNF496, IKBKE, NCBP1, TBC1D15, STAU1, OXA1L, SERINC3, ATP6AP1, CCT7, CEMIP2, STAT3, ATG3, M6PR, HEMK2, ANXA4, NUP98, ABCF2, PRR5, STRAP, RGL2, STAT6, NME3, INO80D, CFL1, TMEM116, CYB561D2, SSNA1, GIMAP2, NUDT5, POLR2A, TAB3, SFXN1, VPS35L, XPO6, FBXW5, SAMD9L, BRD1, SNRPD3, FCMR, ZNF827, HNRNPD, LARS1, PIK3IP1, LUC7L2, LRRC40, AREL1, SIRPG, PRDX2, C9orf78, SLAMF6, STAT2, SELENOH, POP5, CRY1, EIF1B, ZNF791, SSBP3, GMEB2, RNF7, MCTS1, EML4, SAR1A, FAM111A, HIF1A, ABI2, FBLN7, RAB29, ATF6B, BIRC2, NUP58, STAM, RNASEH2C, RLIM, BST2, SLC9A8, ATF7, DYNC1LI2, JAML, CMTM7, FOXO1, ZBTB40, UBE2B, MUS81, TFDP2, ARLN, DHX36, NDUFAF5, THOC3, DLD, RYK, SNX9, CHD1, ATOSA, PHF14, POLR3GL, FKBP2, AGFG1, PCM1, SELENOT, CSTF2, CTNND1, RBM3, APPL2, KRAS, POMP, PPP1R16B, CEP78, GNA13, SEC16A, HEATR1, FTH1, KLF7, INPP5K, SIGIRR, INPP4A, TOGARAM1, LIMK2, MTMR12, HNRNPH3, SLC30A7, CDK2AP2, R3HDM4, RPS6KA1, MORF4L1, DEDD, WBP1L, SPON1, TTC7A, BAZ2A, GPS1, KANSL3, PPP1R11, RBCK1, TMEM107, MED15, FLOT1, DNHD1, STX7, SCML4, ATXN1L, RBM14, AP1G2, RANGAP1, TEX264, PFKFB3, ZNF362, TMEM147, USP19, SAP30BP, PFN1, TMEM14C, INPP4B, AGTRAP, CS, VKORC1, KAT6A, YIPF5, CAPN1, CYBC1, ZNF655, SIN3A, ARPP19, GSDMB, EWSR1, RELB, CARD11, SNRNP200, ARPC4, RAB30, GCN1, OAS1, SEC22C, GLG1, SLC25A11, SREK1, LSM4, ABRACL, FRS2, NDUFAF3, SHISA5, MATR3, RNF214, RIF1, ANAPC16, PHF10, CSTB, NDUFB5, PLEKHM2, HIVEP1, VAMP8, TPST2, USP14, TBCK, ANGEL2, NDUFV2, CEBPZ, GRAMD1A, GNAS, SOS2, NUP54, GOLT1B, GAB2, AKR1A1, SLC25A44, NUP133, TNKS2, CDK5RAP1, MAP3K2, PATL1, MTG1, USF3, RAB24, CCS, SEPSECS, PRRC2C, SYTL3, COMMD2, RPS6KB1, HIBCH, RASSF7, SAMD3, PDE3B, CARD8, HERC1, GNL3, ZUP1, SETD2, ERMN, UFD1, TMEM230, BIN1, USP11, ACTB, NAGA, TRIM69, GRK6, MED14, SIPA1, CFAP298, STAT1, NDUFAF6, ATG16L2, CD53, MTRFR, PRPF40A, DNASE1, AP2M1, MTMR1, CASP8, LMBR1L, RGS19, MAST3, PSTPIP1, USP24, PTPN6, SUPV3L1, DDX24, DICER1, FLI1, IRF3, ELP2, NDUFS3, USP7, BZW1, OTUD5, PSMD12, UBN2, IREB2, MINDY1, DCAF16, PSD4, TTLL1, MYH10, CCDC107
